Gene lists read by software from the paper's tables and supplementary files (Rummagene). Names were converted to human gene symbols, whatever the organism studied; row order is not kept.

Genes (13): RPL19, HPRT1, TLR2, CXCL2, IL6, CCL20, CCR7, IL10, TNFSF13B, CCL2, CXCL8, TLR4, CCL17
Column: 1297-9716-43-4.nxml--Genes
Caption: the mRNA expression analysis of various genes involved in the innate immune response (Table **1**)  Primer sequences and annealing temperatures of primer sets (°C), expected PCR fragment sizes (bp) and associated referencesAPRILBAFFCCL2CCL17CCL20CCR7CXCL2GM-CSFHPRT1IL1αIL6CXCL8IL10RPL19TBP-1TGFβTLR4TLR2TNFα

Paper: PMC3305624
